Paper: PMC11250209
Gene lists read by software from the paper's tables and supplementary files (Rummagene). Names were converted to human gene symbols, whatever the organism studied; row order is not kept.

Column: bqae077.nxml-Table_2-Gene
Genes (24): AHR C3 CEBPB CTNNB1 CTSB DICER1 EDNRB FADD FBXL5 IL1RN ITGB1 JUND LIMS1 NCF1 ODC1 OSMR PIM3 PTPN6 SLC20A1 SPP1 STAT1 TGFA TNFRSF12A TNFRSF1A
